Paper: PMC10229398
Source: Rummagene, which extracts columns of genes from supplementary tables. Genes are given as human symbols even where the study used another organism, and not in the table's order.

Column: 11764_2023_1401_MOESM2_ESM.docx-1-Authors_Arber_et_al_2013_4
Caption: There was a total of **2**  ESM 2
Genes (8): F10, F5, F7, F8, ATP5PF, F12, F11, F9
